Paper: PMC10976084
Gene lists read by software from the paper's tables and supplementary files (Rummagene). Names were converted to human gene symbols, whatever the organism studied; row order is not kept.

Column: pharmaceutics-16-00310.nxml-Table_3-Groups; pharmaceutics-16-00310.nxml-Table_7-Groups
Genes (6): PRB3, C6orf47, CLIC1, BAG6, MSH5, GPANK1
